Gene lists read by software from the paper's tables and supplementary files (Rummagene). Names were converted to human gene symbols, whatever the organism studied; row order is not kept.

Genes (32): CTAG1A, CUX2, PDLIM1, SPATA13, SATB1, POU5F1B, DLX6, C3orf80, FGFR2, MGST1, TMSB4X, CFH, FMN2, CNTN3, NWD2, AMIGO2, DOCK5, LPL, PODXL, ZIC2, CTAG2, CD200, PLAAT1, RNF135, EPYC, WNT16, STMN3, PROM1, B3GNT5, DSC2, POU5F1, NPW
Column: oncotarget-08-47902-s002.xls-Suppl_Table_S2-Unnamed_4
Caption: cells: genes up- or down-regulated more than 5-fold in 320-IWR cells are shown in **Supplementary Table 2**

Genes (83): THSD4, ECHDC1, CDRT4, CTSZ, GPX3, LPAR1, QPCT, CCDC3, FAR2, ITPRIPL2, C1RL, MEGF11, LSAMP, CPED1, GAP43, NRK, FHL1, TOR3A, CXCR4, PCDH7, COL27A1, NAV1, LRRN1, ZNF217, TMEM35A, TCEA3, SPAG6, CLDN11, PMAIP1, MYO5C, UCP2, RUNX2, QPRT, TNC, KLF12, ALCAM, PMP22, CDKN1C, GNE, GNAT3, ZNF22, MYCN, IFNLR1, TCEAL8, GREM1, SLC25A43, LRATD2, ZNF595, CXCL11, BIN1, PCDH18, PKP4, SOX9, TMEM200A, ACKR3, TUSC1, MAOA, PCTP, ZNF785, SULF1, CD44, ENPP2, ZNF320, MTSS1, HERC5, COCH, TNS3, CPE, SORBS2, INAVA, NOTUM, GSPT2, IL18R1, PTPN20, IFIT5, CCDC148, PERP, SERPIND1, CDKL2, EMB, ALDH1A2, ETV5, ZNF304
Column: oncotarget-08-47902-s002.xls-Suppl_Table_S2-Unnamed_11
Caption: cells: genes up- or down-regulated more than 5-fold in 320-IWR cells are shown in **Supplementary Table 2**

Paper: PMC5564614
